Paper: PMC11039845
Source: Rummagene, which extracts columns of genes from supplementary tables. Genes are given as human symbols even where the study used another organism, and not in the table's order.

Column: fendo-15-1330704.nxml-Table_3-Gene_ID
Genes (76): ATP5F1D ATP5F1E ATP5ME COX7C EEF1B2 EEF2 EIF3G EIF5A FAU FN1 MRPL11 MRPL22 MRPL24 MRPL4 MRPL58 NDUFB7 NHP2 PFDN5 RPL10 RPL10A RPL11 RPL12 RPL13 RPL13A RPL14 RPL18 RPL18A RPL19 RPL23 RPL23A RPL24 RPL26 RPL26L1 RPL27 RPL27A RPL29 RPL3 RPL30 RPL31 RPL32 RPL34 RPL35 RPL35A RPL36 RPL37A RPL38 RPL39 RPL7A RPL8 RPLP2 RPS11 RPS14 RPS15A RPS16 RPS18 RPS19 RPS2 RPS21 RPS23 RPS25 RPS27 RPS28 RPS29 RPS3 RPS5 RPS6 RPS8 SEC61B SIL1 SNRPD2 SNRPG TIMM10 UBA52 UBB UQCRH UQCRQ
